Paper: PMC5626537
Gene lists read by software from the paper's tables and supplementary files (Rummagene). Names were converted to human gene symbols, whatever the organism studied; row order is not kept.

Column: JCB_201612125.nxml--Gene_ID
Caption: of mRNAs (Hammond et al., 2001; Liu et al., 2004; Meister et al., 2004; **Table 1**)  PLEKHA7 IP and proteomics reveal association with the RISCAdherens junctions controlsCDH1CTNND1RISC-related hitsCore RISC proteinsEIF2C2PABPC1TNRC6ATNRC6BAccessory proteinsDDX5DDX6DDX17DDX20ELAVL1GEMIN4HNRNPA2B1HNRNPCHNRNPFHNRNPH3HNRNPMHSP90AB1HSP90AA1HSPA1AHSPA8IGF2BP1IGF2BP2IGF2BP3MOV10RALYRBM4YBX1miRLC-related hitsDICERTRBP
Genes (28): HNRNPA2B1, HNRNPH3, CDH1, MOV10, HNRNPF, HNRNPC, HSPA8, IGF2BP3, IGF2BP2, DDX5, TNRC6A, DDX6, YBX1, DDX20, HSPA1A, GEMIN4, AGO2, HSP90AB1, CTNND1, HNRNPM, ELAVL1, PABPC1, HSP90AA1, RBM4, RALY, TNRC6B, IGF2BP1, DDX17
